Paper: PMC11756967
Source: Rummagene, which extracts columns of genes from supplementary tables. Genes are given as human symbols even where the study used another organism, and not in the table's order.

Column: JHA2-6-e1075-s001.docx-0-75_Genes_on_Archer_VariantPlex_myeloid_NGS_panel
Genes (15): ABL1, ANKRD26, ASXL1, ATRX, BCOR, BCORL1, BRAF, BTK, CALR, CBL, CBLB, CBLC, CCND2, CDC25C, CDKN2A

Column: JHA2-6-e1075-s001.docx-0-75_Genes_on_Archer_VariantPlex_myeloid_NGS_panel_1
Genes (15): CEBPA, CSF3R, CUX1, CXCR4, DCK, DDX41, DHX15, DNMT3A, ETNK1, ETV6, EZH2, FBXW7, FLT3, GATA1, GATA2

Column: JHA2-6-e1075-s001.docx-0-75_Genes_on_Archer_VariantPlex_myeloid_NGS_panel_2
Genes (15): GNAS, HRAS, IDH1, IDH2, IKZF1, JAK2, JAK3, KDM6A, KIT, KMT2A, KRAS, LUC7L2, MAP2K1, MPL, MYC

Column: JHA2-6-e1075-s001.docx-0-75_Genes_on_Archer_VariantPlex_myeloid_NGS_panel_3
Genes (15): MYD88, NF1, NOTCH1, NPM1, NRAS, PDGFRA, PHF6, PPM1D, PTEN, PTPN11, RAD21, RBBP6, RPS14, RUNX1, SETBP1

Column: JHA2-6-e1075-s001.docx-0-75_Genes_on_Archer_VariantPlex_myeloid_NGS_panel_4
Genes (15): SF3B1, SH2B3, SLC29A1, SMC1A, SMC3, SRSF2, STAG2, STAT3, TET2, TP53, U2AF1, U2AF2, WT1, XPO1, ZRSR2

Column: JHA2-6-e1075-s001.docx-1-54_Genes_on_TruSight_Illumina_Myeloid_NGS_Panel
Genes (11): ABL1, ASXL1, ATRX, BCOR, BCORL1, BRAF, CALR, CBL, CBLB, CBLC, CDKN2A

Column: JHA2-6-e1075-s001.docx-1-54_Genes_on_TruSight_Illumina_Myeloid_NGS_Panel_1
Genes (10): CEBPA, CSF3R, CUX1, DNMT3A, EZH2, FBXW7, FLT3, GATA1, GATA2, GNAS

Column: JHA2-6-e1075-s001.docx-1-54_Genes_on_TruSight_Illumina_Myeloid_NGS_Panel_2
Genes (11): HRAS, IDH1, IDH2, IKZF1, JAK2, JAK3, KDM6A, KIT, KMT2A, KRAS, MPL

Column: JHA2-6-e1075-s001.docx-1-54_Genes_on_TruSight_Illumina_Myeloid_NGS_Panel_3
Genes (11): MYD88, NOTCH1, NPM1, NRAS, PDGFRA, PHF6, PTEN, PTPN11, RAD21, RUNX1, SETBP1

Column: JHA2-6-e1075-s001.docx-1-54_Genes_on_TruSight_Illumina_Myeloid_NGS_Panel_4
Genes (10): SF3B1, SMC1A, SMC3, SRSF2, STAG2, TET2, TP53, U2AF1, WT1, ZRSR2
